Gene lists read by software from the paper's tables and supplementary files (Rummagene). Names were converted to human gene symbols, whatever the organism studied; row order is not kept.

Genes (20): BPTF TP63 HIC2 HOXA3 FOXP1 FOXP4 XBP1 MEF2B TERF2 SP3 CIC SP1 RELB PITX2 NRF1 ATF4 TOPORS GABPA EBF1 SMAD2
Column: 12864_2017_4111_MOESM8_ESM.xlsx-LCL-vs-Blood-TF
Caption: and DNA damage and in the control of cellular growth (Fig. 2b, Additional file **8**)  Function of the TFs with the largest difference in out-degree comparing LCL-vs-blood; and fibroblast-vs-skin regulatory networks. (XLSX 41 kb)

Genes (20): DBP MAZ KLF15 TEF MEOX1 TLX2 ZNF148 ZNF263 SP3 NKX2-8 KDM2B SP1 ZBTB7B HLF WT1 ZNF281 MAFG XBP1 KLF5 HOXA3
Column: 12864_2017_4111_MOESM8_ESM.xlsx-Fibroblast-vs-Skin-TF

Genes (120): CDC27 SKP1 CHEK1 YWHAQ PKMYT1 CDC6 CDC25A TGFB3 RAD21 ORC1 CDK6 TTK ANAPC5 E2F2 CCNB1 ORC2 SMAD3 MYC PTTG2 CDK7 CREBBP STAG1 TGFB1 CDC14B CUL1 ORC3 MAD2L1 ORC5 BUB3 CDKN1C PRKDC CDKN2C ANAPC10 ANAPC7 YWHAB MAD2L2 E2F5 CCND2 FZR1 TFDP2 BUB1 CDK1 HDAC1 RBL2 MCM2 ORC6 YWHAG CCNA1 CCND3 GADD45A CDC25C YWHAH CDKN2D E2F4 MDM2 MCM4 ANAPC13 YWHAE CDC16 E2F3 ORC4 MCM7 ANAPC11 SMC3 MCM6 CCNB2 GSK3B WEE2 ATR CDKN1A MAD1L1 SFN ESPL1 PLK1 CDC14A CDC45 CDC7 CDK4 CDC25B YWHAZ SMC1B ANAPC4 RBL1 ZBTB17 HDAC2 TGFB2 SMAD4 SKP2 ATM CDC20 CCND1 PCNA TP53 GADD45G CCNE2 MCM5 EP300 CDKN1B CHEK2 ANAPC1 RBX1 CDK2 CDKN2B MCM3 WEE1 TFDP1 BUB1B ANAPC2 PTTG1 DBF4 CDKN2A GADD45B CDC23 CDC26 CCNA2 CCNE1 E2F1 RB1 SMAD2 CCNH
Column: 12864_2017_4111_MOESM11_ESM.xlsx-Sheet1-ABL1
Caption: KEGG cell cycle pathway (Fig. 3, cell cycle gene names listed in Additional file **11**)  List of genes in the KEGG cell cycle pathway that are found expressed in our data set. (XLSX 27 kb)

Paper: PMC5596945
